Paper: PMC12149146
Source: Rummagene, which extracts columns of genes from supplementary tables. Genes are given as human symbols even where the study used another organism, and not in the table's order.

Column: fcell-13-1557653.nxml-TABLE_1-Neurodevelopmental_Process
Genes (8): CUL4A HUWE1 NEDD4 TRIM32 TRIM67 TRIM9 UBE3A WWP2
